Paper: PMC13581598 (part 15 of 15)
Gene lists read by software from the paper's tables and supplementary files (Rummagene). Names were converted to human gene symbols, whatever the organism studied; row order is not kept.

Column: 41586_2026_10877_MOESM15_ESM.xlsx-Monochronic_Integrated-Unnamed_6
Genes (1754): A1BG, AAMDC, AASDHPPT, ABCB7, ABCD3, ABCE1, ABHD12, ABLIM1, ACAA2, ACADM, ACAT1, ACBD3, ACLY, ACOT13, ACP1, ACTA2, ACTL6A, ACTN4, ACTR10, ACTR2, ACTR6, ADAR, ADCY9, ADH5, ADIPOR1, ADISSP, ADRM1, ADSL, AGGF1, AGPAT3, AGPAT5, AGTRAP, AHCYL1, AHNAK, AHSA1, AIDA, AIMP1, AIMP2, AK1, AK2, AK3, AK6, AKR1A1, AKR1B1, ALDH9A1, ALG14, ALG5, ALPK2, AMBRA1, ANAPC10, ANAPC13, ANAPC15, ANKFN1, ANKIB1, ANKRD13C, ANKRD28, ANO10, ANTKMT, ANTXR1, ANXA1, ANXA5, ANXA6, ANXA7, AP1G1, AP1S1, AP1S2, AP2A2, AP2B1, AP2M1, AP2S1, AP3B1, AP3M1, AP3S1, APBA2, APH1A, APIP, APLP1, APMAP, APOO, APPBP2, APPL1, APRT, ARAP2, ARCN1, ARF3, ARF5, ARFGAP3, ARFGEF1, ARHGAP21, ARHGAP31, ARHGAP35, ARHGAP5, ARHGDIA, ARHGEF10, ARHGEF10L, ARHGEF17, ARIH2, ARL1, ARL16, ARL2, ARL2BP, ARL3, ARL5A, ARL6IP4, ARL6IP5, ARL6IP6, ARL8A, ARLN, ARMC10, ARMCX3, ARMCX6, ARMH4, ARPC1A, ARPC2, ARPC3, ARPC4, ARPC5, ARPC5L, ARPP19, ASCC3, ASF1A, ASRGL1, ASXL2, ATAD1, ATAD2B, ATE1, ATF7, ATG12, ATG3, ATG5, ATG7, ATM, ATN1, ATP2C1, ATP5F1D, ATP5MC2, ATP5MC3, ATP5PD, ATP5PO, ATP6AP1, ATP6V0A1, ATP6V0D1, ATP6V0E1, ATP6V0E2, ATP6V1F, ATP6V1G1, ATP6V1H, ATP9A, ATPAF1, ATRAID, ATXN10, ATXN7L3B, AUP1, AURKAIP1, B3GAT3, B4GALT5, BABAM1, BACC1, BACE1, BAD, BAG5, BAIAP2, BBIP1, BBLN, BBOX1, BCAN, BCAP29, BCAS3, BCCIP, BCL2L13, BCL7C, BDH2, BDP1, BECN1, BEND6, BEX4, BID, BIRC2, BLOC1S1, BLTP3B, BLVRA, BMP7, BMPR2, BNIP2, BOD1, BOD1L1, BOLA3, BORCS7, BPHL, BPNT2, BRK1, BROX, BTBD1, BTBD10, BUD23, C12orf76, C14orf119, C15orf40, C19orf25, C19orf53, C1D, C1GALT1, C1QBP, C1QL1, C1orf35, C22orf39, C2orf76, C3orf38, C5orf15, C5orf24, C6orf89, C8orf33, C9orf78, CABIN1, CACNG4, CACYBP, CADM4, CALCOCO2, CAMK1D, CAMSAP2, CAMTA1, CANX, CAP1, CAP2, CAPN2, CAPNS1, CAPRIN1, CAPZB, CARHSP1, CARS1, CASP6, CAVIN1, CBFB, CBL, CBR4, CBX6, CBY1, CCAR1, CCDC107, CCDC12, CCDC124, CCDC167, CCDC25, CCDC28B, CCDC47, CCDC50, CCDC59, CCDC6, CCDC66, CCDC85B, CCDC90B, CCN1, CCN3, CCNL2, CCPG1, CCS, CCT7, CD151, CD164, CD2BP2, CD320, CD58, CD81, CD99, CDC123, CDC16, CDC26, CDC37, CDC40, CDC42EP1, CDC42SE1, CDC50A, CDC5L, CDC73, CDK13, CDK17, CDK2AP2, CDK4, CEBPB, CEBPZ, CEP63, CERS1, CERS2, CFAP20, CFAP298, CFAP36, CFAP97, CFDP1, CHCHD1, CHCHD3, CHCHD5, CHID1, CHKA, CHL1, CHLSN, CHM, CHMP2A, CHMP2B, CHMP3, CHMP4A, CHORDC1, CHP1, CHPF, CHURC1, CIAO1, CIAO2A, CIAO2B, CIB1, CIBAR1, CISD1, CISD2, CKAP4, CKLF, CLIC1, CLN5, CLNS1A, CLPP, CLPTM1L, CLTB, CMAS, CMC1, CMSS1, CMTM3, CNDP2, CNIH1, CNKSR3, CNOT1, CNOT2, CNOT7, CNP, COA1, COA3, COA4, COA5, COA6, COL4A5, COL4A6, COMMD10, COMMD3, COMMD5, COMMD7, COMT, COPB1, COPE, COPRS, COPS4, COPS5, COPS6, COPS8, COPZ1, COQ10B, COQ4, COTL1, COX14, COX17, COX5A, COX7A2L, CPNE1, CPNE2, CPNE3, CRB2, CRBN, CRCP, CREBZF, CRELD2, CRIP2, CRIPT, CRLS1, CRTAP, CRYL1, CSNK1E, CSNK2A1, CSNK2B, CSTB, CSTF3, CSTPP1, CTDNEP1, CTNND1, CTSA, CTSL, CTTN, CUEDC2, CUL1, CUL2, CUL3, CUL4A, CUL5, CUTA, CWC15, CXCL14, CXXC5, CYB5B, CYB5R3, CYC1, CYFIP1, CYP20A1, CYP51A1, CZIB, DAPK3, DARS1, DAZAP2, DBN1, DBNDD2, DCP1A, DCTN2, DCTN6, DCTPP1, DCUN1D5, DCXR, DDA1, DDAH2, DDOST, DDRGK1, DDT, DDX42, DDX46, DECR1, DEF8, DEGS1, DENND10, DENND5A, DERA, DERL2, DESI1, DFFA, DGCR6L, DHPS, DHRS4L2, DHRS7, DHX15, DLD, DMAC1, DMAC2L, DNAAF9, DNAJB11, DNAJB14, DNAJC1, DNAJC19, DNAJC21, DNAJC7, DNAJC8, DNER, DNPH1, DNTTIP1, DOCK1, DPH3, DPM1, DPM3, DPP7, DRC2, DTD1, DTWD1, DYNC1LI2, DYNLRB1, E2F5, EBNA1BP2, ECH1, ECHDC1, ECHS1, ECI2, ECPAS, EDF1, EEF1D, EEF1E1, EFCAB14, EFEMP2, EFHC1, EFR3A, EI24, EIF1AX, EIF1AY, EIF2A, EIF2AK1, EIF2S3, EIF3B, EIF3G, EIF3K, EIF4B, EIF4E, EIF4E2, EIF6, ELF1, ELN, ELOB, EMC2, EMC3, EMC4, EMC6, EMC8, EMD, ENDOG, ENKUR, ENOPH1, EPB41L4A, EPRS1, EPS8, ERCC1, ERCC6L2, ERG28, ERGIC2, ERGIC3, ERLEC1, ERP44, ESD, ETF1, ETFA, ETFB, ETFRF1, ETNK1, EVA1C, EXOC1, EXOSC7, FAAP20, FADS1, FAM120AOS, FAM120B, FAM174A, FAM174C, FAM177A1, FAM184A, FAM193A, FAM199X, FAM229B, FAM234A, FAM32A, FAM50A, FAM53C, FAM89B, FASN, FBXL2, FDFT1, FDPS, FDX1, FDX2, FERMT2, FEZ1, FEZ2, FGFR1OP2, FGFR2, FHL2, FIBP, FIS1, FKBP1A, FKBP8, FLOT1, FLYWCH2, FMC1, FNDC4, FNTA, FOSB, FOXK1, FRA10AC1, FRG1, FRS2, FSAF1, FTO, FUBP3, FUCA2, FUNDC1, FUNDC2, FUT8, FUT9, FXYD6, FYRD1, FYTTD1, FZD8, G3BP1, G3BP2, GAB2, GABARAP, GADD45GIP1, GALNT11, GAMT, GANAB, GAP43, GAPVD1, GAR1, GATAD2A, GCA, GCC2, GCSH, GDE1, GET1, GET3, GHITM, GIPC1, GLB1, GLIPR2, GLOD4, GLRX3, GLT8D1, GLTP, GLYR1, GMFB, GMPR2, GNAI3, GNB2, GNG10, GNG3, GNPTAB, GNPTG, GOLGA7, GOPC, GOSR2, GPATCH11, GPATCH2, GPBP1L1, GPC1, GPI, GPR137B, GPT2, GRHPR, GRIN2A, GRINA, GRSF1, GSN, GSTK1, GSTO1, GTF2H3, GTF2H5, GTF2IRD1, GTF3A, GTF3C1, GTPBP4, HABP4, HACD1, HADHA, HAGH, HARS1, HAX1, HBS1L, HCFC1R1, HDAC4, HDDC2, HDGFL2, HDHD2, HDIP1, HDLBP, HEBP1, HEBP2, HECTD1, HECTD4, HELZ, HEPACAM, HEXB, HEY1, HIGD1A, HIGD2A, HIKESHI, HINT2, HK1, HMG20B, HMGXB3, HMOX2, HNRNPH1, HNRNPH2, HNRNPL, HOMER3, HPF1, HRAS, HS3ST3A1, HSD17B10, HSD17B4, HSPA13, HSPA4, HSPH1, HTRA1, HTT, HYAL2, IAH1, IBTK, ICE1, ID1, ID3, IDH1, IDH3G, IDI1, IER3IP1, IER5L, IFI27L1, IFNGR2, IFT20, IFT22, IFT25, IFT38, IFT43, IFT52, IGF2R, IGFBP4, IK, ILK, ILKAP, IMMT, IMP3, IMPA1, IMPDH2, INAFM1, INO80, INSIG1, INTS10, INTS6, IP6K2, IPO9, IRF2BP2, IRF9, ISCA2, ISCU, IST1, ITFG1, ITGA7, ITGAE, ITM2B, ITM2C, ITPA, IVD, IWS1, JKAMP, JTB, KATNAL1, KATNBL1, KCMF1, KCTD20, KDM3B, KDM5A, KDM6A, KDSR, KGD4, KIAA0319L, KIF1A, KIF2A, KIF3A, KIFBP, KLHDC2, KNOP1, KPNA3, KRAS, KRR1, KXD1, L3HYPDH, LAGE3, LAMC1, LAMTOR1, LAMTOR2, LAMTOR3, LAMTOR4, LAMTOR5, LAP3, LARP6, LARP7, LARS1, LASP1, LCMT1, LDLRAD4, LENG8, LEO1, LEPROT, LEPROTL1, LGALS3BP, LIX1L, LLPH, LMAN1, LMAN2, LONP2, LPIN2, LRFN4, LRIF1, LRIG1, LRP1, LRPAP1, LRRC23, LRRC41, LRRC42, LRRFIP1, LRRFIP2, LSM1, LSM10, LSM12, LSM14A, LSM2, LTAP1, LTBP3, LUC7L, LYPLA1, LYPLAL1, LYRM2, LYRM4, LYSET, LZIC, LZTS1, M6PR, MAGED2, MAGEF1, MAGT1, MALSU1, MANF, MAP1LC3A, MAP2K2, MAP3K7, MAP4, MAP4K3, MAP4K4, MAP9, MAPK1, MAPK1IP1L, MAPRE1, MAZ, MBOAT2, MBTPS1, MCRIP1, MCTS1, MCUR1, MDH2, MEA1, MED13, MED19, MED27, MED28, MED31, MED4, MESD, METRN, METRNL, METTL23, METTL26, METTL5, METTL9, MFAP1, MFF, MGA, MGAT4B, MGRN1, MIA3, MICOS13, MIEN1, MKLN1, MLEC, MLF1, MLF2, MMAB, MMP24OS, MOB1A, MOCS2, MORN2, MPC1, MPC2, MPG, MPHOSPH10, MPHOSPH6, MPLKIP, MPST, MPV17, MPZL1, MRPL11, MRPL12, MRPL13, MRPL14, MRPL15, MRPL16, MRPL18, MRPL22, MRPL24, MRPL27, MRPL28, MRPL3, MRPL32, MRPL33, MRPL34, MRPL36, MRPL38, MRPL4, MRPL41, MRPL42, MRPL43, MRPL47, MRPL50, MRPL52, MRPL54, MRPL57, MRPL58, MRPL9, MRPS10, MRPS11, MRPS12, MRPS14, MRPS15, MRPS16, MRPS17, MRPS18C, MRPS22, MRPS23, MRPS24, MRPS26, MRPS28, MRPS33, MRPS34, MRPS5, MRPS7, MRTFA, MRTO4, MSANTD3, MSI1, MSRB2, MTCH1, MTCH2, MTCL3, MTDH, MTG1, MTHFD2L, MTIF3, MTLN, MTRES1, MTURN, MTX1, MTX2, MVB12B, MXD4, MXRA7, MYH9, MYL12B, MZT2A, NAA10, NAA15, NAA20, NAE1, NAGK, NALF1, NAPA, NAPG, NAT14, NAXE, NBAS, NBEA, NBN, NCAN, NCBP2, NCBP2AS2, NCK1, NCOA4, NCS1, NDN, NDUFA10, NDUFA11, NDUFA12, NDUFA13, NDUFA3, NDUFA5, NDUFA6, NDUFA8, NDUFA9, NDUFAB1, NDUFAF3, NDUFAF8, NDUFB10, NDUFB5, NDUFB6, NDUFB7, NDUFB8, NDUFS2, NDUFS3, NDUFS4, NDUFS5, NDUFS6, NDUFS7, NDUFS8, NDUFV1, NEDD8, NEK1, NEK6, NELFCD, NELFE, NEMF, NEU1, NEXN, NFU1, NFYB, NGRN, NHERF1, NIPA2, NIPSNAP2, NIT2, NKAIN3, NKAP, NKTR, NLGN1, NME1, NME3, NMT1, NOG, NOP53, NOPCHAP1, NOSIP, NOTCH1, NPC1, NPC2, NPDC1, NPLOC4, NPTN, NRAS, NRBP1, NSFL1C, NSL1, NSMCE3, NT5C, NT5C3B, NTMT1, NTPCR, NUCB1, NUDT16L1, NUDT4, NUDT5, NUP160, NUPR1, NUTF2, OBSL1, ODR4, OGA, OGDH, OPA1, OS9, OSBPL1A, OSGIN2, OST4, OSTC, OSTM1, OTUB1, P4HA1, PAAF1, PABPN1, PACC1, PACS1, PAFAH1B2, PAGR1, PAIP1, PAK2, PALLD, PAM16, PANK2, PANK3, PAPSS1, PARK7, PARL, PARN, PARP1, PARP9, PAXX, PBDC1, PCBD1, PCCB, PCDHGB6, PCGF5, PCMTD2, PCNA, PCNP, PCSK1N, PCYT1A, PDAP1, PDCD10, PDCD2, PDCD4, PDCD6, PDCD6IP, PDCD7, PDCL, PDCL3, PDHB, PDHX, PDIA3, PDIA4, PDLIM2, PDLIM7, PDZD11, PEAK1, PEBP1, PEPD, PET100, PEX2, PEX39, PFDN5, PFDN6, PGAM1, PGGT1B, PGP, PGRMC1, PHAX, PHB1, PHB2, PHF14, PHF21A, PHF5A, PHLDB1, PHLPP1, PHTF1, PHYH, PHYKPL, PICALM, PIGF, PIGP, PIGX, PIK3CB, PIN1, PIP4P2, PIP5K1A, PIR, PITPNA, PKIG, PKN1, PLAAT3, PLAAT4, PLCE1, PLD3, PLEC, PLEKHA3, PLEKHB2, PLEKHM2, PLGRKT, PLPP5, PLXNA4, PMF1, PMM1, PMPCB, PMVK, PNKD, PNMA1, POLD2, POLD4, POLR1D, POLR2C, POLR2E, POLR2H, POLR2I, POLR2J, POLR2K, POLR3GL, POMGNT1, POP4, POP5, PPA2, PPIH, PPIL4, PPP1CA, PPP1CB, PPP1R12A, PPP1R2, PPP1R7, PPP2CA, PPP2R1A, PPP2R2A, PPP2R3C, PPP2R5A, PPP2R5C, PPP4C, PPP4R1, PPP6C, PPT1, PRCP, PRDX3, PRDX5, PRDX6, PRELID1, PREX1, PRKAR1A, PRKDC, PRKRA, PRKRIP1, PRMT1, PRMT2, PRORP, PRPF31, PRPF38A, PRPSAP1, PRPSAP2, PRR13, PRRC2B, PRSS23, PRXL2A, PSENEN, PSMA1, PSMA2, PSMA3, PSMB4, PSMB5, PSMB8, PSMB9, PSMC1, PSMC2, PSMC4, PSMD10, PSMD11, PSMD12, PSMD13, PSMD2, PSMD3, PSMD6, PSMD7, PSMD9, PSME2, PSME3IP1, PSMF1, PSMG1, PSMG2, PSPC1, PTAR1, PTCD3, PTEN, PTPMT1, PTRHD1, PTTG1IP, PUF60, PWP1, PWWP2A, PYURF, QDPR, QPRT, RAB10, RAB11B, RAB14, RAB18, RAB1A, RAB21, RAB22A, RAB29, RAB2A, RAB3GAP2, RAB4A, RAB4B, RAB5C, RAB6B, RAB8A, RABAC1, RABGGTB, RAD23A, RAD23B, RAD50, RAF1, RALA, RALBP1, RALY, RAMP1, RANBP1, RAP1A, RARS1, RARS2, RASSF4, RBCK1, RBIS, RBM17, RBM22, RBM26, RBM3, RBM5, RCN2, RDH11, RDX, RECQL, REEP3, RER1, REST, RFK, RFTN1, RFXANK, RHPN2, RIN2, RIOK3, RMDN3, RNASEH2C, RNF10, RNF11, RNF115, RNF145, RNF146, RNF181, RNF187, RNF7, RNH1, RPF2, RPL13, RPL26L1, RPL31, RPL34, RPL36, RPL36A, RPL7L1, RPN1, RPP21, RPRD1A, RPS15, RPS19BP1, RPS9, RRAGA, RRAGC, RRP36, RSL24D1, RSPRY1, RSRC1, RSRP1, RSU1, RTCA, RTCB, RTF2, RTL8A, RTL8C, RTN1, RUFY1, RUFY3, RUVBL1, RWDD1, RWDD4, RYK, S100A13, S100B, SAMD11, SAMD4B, SAP18, SAP30BP, SAR1B, SARNP, SBDS, SBF2, SC5D, SCAF11, SCAF8, SCAMP1, SCAMP2, SCAND1, SCCPDH, SCOC, SCP2, SCRN3, SDF2, SDF4, SDHAF2, SDHB, SDHC, SDHD, SEC11A, SEC13, SEC22B, SEC22C, SEC23A, SEC24B, SEL1L, SELENOF, SELENOT, SEPTIN10, SEPTIN11, SEPTIN8, SEPTIN9, SERINC3, SERPINB6, SERPINH1, SETD2, SETX, SF3B1, SF3B2, SF3B4, SF3B5, SF3B6, SFSWAP, SFT2D1, SGCB, SGK3, SGTB, SH3BGRL3, SH3GLB1, SHB, SIL1, SIRPA, SIRT2, SKI, SKIC3, SKIC8, SKIL, SLC16A1, SLC16A9, SLC25A1, SLC25A11, SLC25A3, SLC25A33, SLC25A37, SLC25A4, SLC25A51, SLC25A6, SLC35B1, SLC35F5, SLC39A1, SLC39A6, SLC39A7, SLC71A1, SLC75A1, SLC9D1, SLMAP, SLU7, SMAD1, SMAD9, SMAP1, SMARCE1, SMDT1, SMG1, SMG6, SMIM10L1, SMIM12, SMIM15, SMIM19, SMIM20, SMIM26, SMIM29, SMIM30, SMIM7, SMU1, SNAP29, SNAPC3, SNAPIN, SNF8, SNN, SNRNP25, SNRPC, SNRPD3, SNTB2, SNU13, SNX1, SNX17, SNX2, SNX27, SNX5, SNX6, SPAG1, SPAG7, SPART, SPCS1, SPCS2, SPCS3, SPECC1L, SPG11, SPG21, SPG7, SPHK1, SPIN1, SPIRE1, SPOP, SPRED1, SPRING1, SPTLC1, SQLE, SRA1, SRD5A1, SREK1, SRGAP2C, SRP19, SRP72, SRSF5, SRSF6, SS18L2, SSBP4, SSNA1, SSR1, SSRP1, SSU72, STAM, STAMBP, STARD3NL, STARD7, STAU1, STK17A, STK25, STMP1, STT3B, STUB1, STX10, STX16, STX2, STX8, STXBP3, SUCLA2, SUCLG1, SUCLG2, SUMF2, SUMO3, SUPT4H1, SUPT6H, SURF1, SV2A, SVBP, SWI5, SYNCRIP, SYNE1, SYNM, SYPL1, TACC1, TADA3, TAF10, TAF13, TAGLN2, TARDBP, TASOR, TASOR2, TASP1, TAX1BP1, TBC1D15, TBC1D23, TBC1D7, TBCB, TBCK, TBK1, TBL1X, TCEA2, TCEAL2, TCEAL3, TCEAL8, TCEAL9, TCP1, TCTN1, TERF1, TEX264, TFG, TGFB1I1, TGOLN2, THOC7, THUMPD3, THYN1, TIAL1, TIMCC, TIMM10, TIMM13, TIMM17A, TIMM17B, TIMM8B, TIMM9, TIMMDC1, TIMP3, TKT, TLN1, TM2D1, TM2D2, TM7SF2, TM7SF3, TM9SF1, TM9SF4, TMBIM4, TMED10, TMED2, TMED4, TMED5, TMED7, TMED9, TMEM106B, TMEM126B, TMEM128, TMEM134, TMEM135, TMEM141, TMEM147, TMEM14A, TMEM14B, TMEM14C, TMEM158, TMEM160, TMEM165, TMEM167A, TMEM170A, TMEM179B, TMEM183A, TMEM203, TMEM205, TMEM208, TMEM219, TMEM223, TMEM230, TMEM242, TMEM248, TMEM256, TMEM263, TMEM47, TMEM50A, TMEM50B, TMEM59, TMEM59L, TMEM60, TMEM87A, TMEM97, TMEM98, TMEM9B, TMSB4X, TMT1B, TMX2, TMX3, TNFRSF1A, TNKS2, TOMM22, TOMM6, TOP1, TOX4, TP53I3, TPGS1, TRAM1, TRAPPC1, TRAPPC2L, TRAPPC3, TRAPPC4, TRAPPC5, TRIAP1, TRIM28, TRIM37, TRIM8, TRIP11, TRIP12, TRIP6, TRIR, TRMT10C, TRNAU1AP, TRNT1, TRRAP, TSEN34, TSFM, TSG101, TSLIG1, TSN, TSNAX, TSPAN14, TSPAN3, TSPAN5, TSPAN6, TSPYL1, TSR3, TTC1, TTLL7, TUSC2, TUSC3, TWF1, TXN2, TXNDC12, TXNDC15, TXNDC9, TXNL4A, TYW1, UBA1, UBA3, UBAC1, UBAC2, UBB, UBE2B, UBE2D1, UBE2E3, UBE2F, UBE2G2, UBE2J1, UBE2J2, UBE2K, UBE2L6, UBE2N, UBE2V1, UBE2V2, UBE3C, UBE4B, UBL3, UBLCP1, UBQLN1, UBR2, UBXN1, UCHL1, UFC1, UFD1, UFL1, UFSP2, UNC50, UNC5B, UPF3A, UQCC2, UQCC3, UQCC5, UQCRC1, UQCRC2, UQCRFS1, UROD, UROS, USE1, USF2, USO1, USP14, USP16, USP22, USP46, USP8, UXT, VAMP3, VAT1, VCP, VDAC1, VDAC3, VEGFB, VIM, VKORC1, VMA21, VPS13C, VPS26A, VPS28, VPS29, VPS35, VPS35L, VPS36, VPS4B, VPS72, VPS8, VTI1B, WASF2, WASHC3, WASHC4, WBP1, WBP11, WBP2, WBP4, WDR1, WDR33, WDR41, WDR45B, WDR7, WDR83OS, WIPI2, WSB2, WWC2, YIPF3, YIPF5, YIPF6, YME1L1, YPEL5, YWHAH, YWHAQ, ZBED11, ZCCHC10, ZCCHC17, ZCRB1, ZDHHC2, ZFAND3, ZFAND6, ZFP91, ZFPM1, ZFR, ZFTRAF1, ZFYVE21, ZKSCAN1, ZMAT2, ZMPSTE24, ZMYND11, ZNF22, ZNF226, ZNF32, ZNF428, ZNF518A, ZNF580, ZNF593, ZNF626, ZNF638, ZNF706, ZNHIT3, ZSWIM7

Column: 41586_2026_10877_MOESM15_ESM.xlsx-Monochronic_Integrated-Unnamed_62
Genes (182): ABHD18, ADNP, AFAP1, AFF2, AMER2, ANKRD36, ANKRD36C, ANKRD44, AP2A2, APIP, ARGLU1, ARK2C, ARPP21, ATF2, ATL1, ATP9A, ATXN7L1, ATXN7L3B, BCL7A, BHLHE22, BRD10, CAMK4, CBFA2T2, CBLB, CCNG2, CD200, CD302, CDC27, CDK5R1, CDK8, CDKL5, CDKN2D, CELF1, CEP170, CHD3, CLMP, CNTN3, CUX2, DAB1, DOP1B, DPY19L3, DSCAM, EIF1B, EIF2S1, ELAVL2, ELAVL4, ELOVL6, EPHA4, ERC2, FAM107B, FRMD3, FRMPD4, GNAI1, GNAL, GNG2, GPR137C, GRAMD1B, HECW1, HERC1, HIVEP2, HOOK2, HS6ST3, HUNK, HYCC1, IFT88, IGDCC3, IL7, INA, JAZF1, KCNQ3, KIAA1549, KIF3C, KIF5A, KLHL28, KLHL29, KMT2A, LRP8, MAST1, MINDY3, MMP16, MN1, MNAT1, MSANTD4, MTCL3, MTF2, MTIF3, NBEA, NDUFAF2, NEGR1, NELL2, NEUROD2, NEUROD6, NFASC, NLGN4Y, NMNAT2, NRP1, NRXN2, NUP88, NUP93, OSBP2, OTUD7A, PALMD, PDS5B, PHACTR3, PITPNB, PKIA, PLCL2, PLPPR5, PPFIA2, PPIP5K2, PRKAR2B, PRPSAP2, PTPN4, PTPRD, PTPRN2, R3HDM1, RAB2A, RAF1, RALGDS, RALGPS1, RASGRP1, RBFOX1, RBFOX2, RBM33, REEP1, RIMS1, RIN2, RNF150, RNF216, RNF24, RTN1, RUFY2, SEC22A, SECISBP2, SEMA6D, SESN1, SESTD1, SGIP1, SH3BP5, SH3RF3, SHANK2, SLA, SLC24A2, SLC38A9, SMIM8, SMPD3, SNAP25, SNAP91, SNRK, SOS1, SRM, SRRM4, SSTR2, STAU2, STK32A, STMN2, STRBP, STXBP1, TACC2, TAFA1, TAFA5, TBPL1, TBR1, TIAM2, TLK2, TMEFF1, TOR1B, TTC9B, TXNDC16, UBA6, UNC79, UTP23, VTA1, YWHAG, ZC2HC1A, ZCCHC17, ZFP14, ZFP90, ZNF286A, ZNF529, ZNF821, ZYG11B

Column: 41586_2026_10877_MOESM15_ESM.xlsx-Monochronic_Integrated-Unnamed_70
Genes (1757): A1BG, AAMDC, AAMP, AARS1, ABAT, ABHD12, ABHD16A, ABHD3, ACAA2, ACADM, ACADVL, ACBD5, ACOT8, ACOT9, ACP1, ACTR10, ADAR, ADGRB2, ADISSP, ADNP2, ADRM1, ADSL, ADSS2, AFG3L2, AGBL5, AGGF1, AGPAT1, AGPAT3, AGPS, AGTRAP, AHCY, AHDC1, AHSA1, AIDA, AIP, AK1, AK2, AK3, AK6, AKAP11, AKAP7, AKR1B1, AKT2, ALDH2, ALDH3A2, ALDH6A1, ALG13, ALKBH7, ALMS1, ALS2, AMMECR1, AMZ2, ANKLE2, ANKRD26, ANKRD40, ANKRD49, ANKRD6, ANO6, ANTKMT, ANXA6, AP1B1, AP2A1, AP2A2, AP3D1, AP3M1, AP5Z1, APBB1, APIP, APLP1, APOO, APPBP2, APPL2, APRT, APTX, ARCN1, ARF3, ARHGAP35, ARHGAP5, ARHGDIA, ARHGEF10L, ARHGEF40, ARIH2, ARL14EP, ARL16, ARL2, ARL3, ARL5A, ARL6IP4, ARMC10, ARMC9, ARMCX1, ASB3, ASCC1, ASF1A, ASMTL, ASPHD1, ATAT1, ATE1, ATF2, ATF7IP, ATG12, ATG14, ATG4B, ATG5, ATM, ATMIN, ATN1, ATP1B1, ATP1B2, ATP5F1A, ATP5PD, ATP6V0A1, ATP6V0D1, ATP6V0E2, ATP6V1H, ATP8B1, ATPAF1, ATXN2, ATXN2L, ATXN3, ATXN7L1, ATXN7L3B, AUH, AUP1, AVIL, AVL9, AXL, B3GAT3, B3GLCT, B4GAT1, B9D1, BABAM2, BAD, BAG6, BBIP1, BBS2, BCAS4, BCL2L13, BCL7A, BCL9, BDP1, BECN1, BEX4, BFAR, BIRC2, BKGD, BLOC1S1, BLVRA, BLZF1, BMP7, BMS1, BNIP2, BOD1, BORCS7, BPHL, BRAP, BRD3, BRD4, BRD8, BRD9, BRMS1L, BROX, BRWD1, BRWD3, BSDC1, BUD23, BUD31, C12orf76, C14orf119, C15orf40, C19orf25, C1D, C1QTNF1, C1orf54, C22orf39, C2orf72, C8orf33, C9orf72, C9orf78, C9orf85, CAAP1, CABIN1, CACUL1, CADM4, CALCOCO1, CALCOCO2, CAMK2G, CAMSAP1, CAPNS1, CARHSP1, CARS1, CASD1, CASP8AP2, CAV2, CAVIN1, CBL, CBX4, CBX6, CCAR1, CCDC107, CCDC124, CCDC127, CCDC136, CCDC174, CCDC25, CCDC43, CCDC59, CCDC82, CCDC85B, CCNC, CCNK, CCNT1, CCNT2, CCS, CD2AP, CD2BP2, CD320, CD59, CDC16, CDC23, CDC25B, CDC26, CDC34, CDC37, CDC40, CDC42BPB, CDC42EP1, CDC42EP3, CDC42SE2, CDC5L, CDCA7, CDH4, CDIN1, CDK11B, CDK12, CDK13, CDK18, CDK2AP2, CDK5RAP3, CDKN1B, CDR2, CEBPB, CEBPZ, CELSR1, CELSR2, CENPQ, CEP104, CEP290, CEP76, CEP83, CEP89, CEP95, CERS5, CFAP36, CGRRF1, CHCHD1, CHCHD5, CHD4, CHD8, CHFR, CHMP1B, CHMP2A, CHMP3, CHMP4A, CHMP4B, CHN1, CHORDC1, CHP1, CHPF, CHST10, CHTOP, CHURC1, CIAO1, CIAO2A, CIBAR1, CILK1, CKAP4, CLASRP, CLHC1, CLIP3, CLIP4, CLMB, CLPP, CLPTM1, CLPX, CMAS, CMBL, CMTM3, CNDP2, CNGA3, CNOT1, CNP, CNPPD1, CNPY3, CNRIP1, CNTFR, COA5, COA6, COASY, COBL, COG2, COG7, COIL, COMMD10, COMMD7, COMMD9, COPA, COPB1, COPS4, COPS6, COPS8, COQ10B, COQ4, COX11, COX14, COX19, CPLANE1, CPNE1, CPNE2, CPSF2, CPSF7, CPT1A, CRB2, CRCP, CREB3, CREBRF, CREM, CRIPT, CRNKL1, CRYZL1, CS, CSE1L, CSF1, CSNK1D, CSNK1G3, CSNK2A1, CSTPP1, CTDSP2, CTNNBL1, CTSA, CTTNBP2NL, CTXN1, CUEDC1, CWC22, CWF19L2, CXXC4, CYBA, CYP20A1, CYP7B1, CYREN, CYTH2, CZIB, DAP, DAPK3, DARS1, DAZAP2, DBNL, DCAF5, DCAF7, DCAF8, DCLRE1C, DCTN1, DCTN2, DCTN4, DCTN5, DCUN1D5, DDA1, DDAH1, DDRGK1, DDX1, DDX19B, DDX21, DDX27, DDX52, DEAF1, DEMA1, DENND10, DENND1A, DENND4C, DENR, DERA, DERL2, DFFA, DHPS, DHRS4L2, DHRS7, DHRS7B, DHX29, DHX32, DHX38, DHX40, DHX57, DHX8, DIAPH2, DIDO1, DIP2A, DIS3, DIS3L2, DMAC1, DMAC2L, DMTF1, DMXL1, DNAJB6, DNAJC10, DNAJC15, DNAJC18, DNAJC21, DNAJC24, DNAJC4, DNAJC7, DNAL1, DNASE2, DNHD1, DNM2, DNTTIP1, DOCK1, DPF2, DPP7, DRG1, DSTYK, DTD1, DTNBP1, DYNC2I1, DYNC2I2, E2F5, EAPP, EBAG9, ECH1, ECHS1, EDF1, EFEMP2, EFNB1, EFR3A, EID2, EIF1AY, EIF2AK1, EIF2AK2, EIF2AK4, EIF2B1, EIF2B3, EIF2S1, EIF3B, EIF3G, EIF3I, EIF3K, EIF3M, EIF4B, EIF6, EMC2, EMC4, EMC6, EMC8, EML2, EML4, EMSY, ENKUR, EP400, EPB41L2, EPN1, EPRS1, EPS15, EPS15L1, ERCC1, ERCC4, ERCC5, ERF, ERGIC1, ERGIC2, ERI3, ERICH1, ERLEC1, ERP44, ERVK3-1, ESCO1, ESR2, ETF1, ETFB, ETFRF1, ETHE1, EXOC7, EXOSC1, EXOSC4, EXOSC6, EXTL3, EZH1, F2R, FAHD1, FAHD2A, FAM107B, FAM120AOS, FAM133B, FAM168B, FAM174C, FAM177A1, FAM181A, FAM199X, FAM219A, FAM228B, FAM229B, FAM234A, FAM32A, FAM50A, FAM53C, FAM91A1, FARP2, FASTKD2, FAXDC2, FBL, FBXL15, FBXL3, FBXO16, FBXO32, FBXO9, FBXW11, FBXW2, FCF1, FCHO2, FDX2, FEM1C, FGD6, FGFR1OP2, FIBP, FIP1L1, FKBP10, FKBP1B, FKBP8, FKBP9, FKTN, FLII, FLOT1, FNBP1, FNTA, FOXN2, FRA10AC1, FRG1, FRMD3, FRS2, FSAF1, FSD1L, FSIP2, FTSJ3, FUBP3, FUCA2, FUNDC1, FYRD1, FZD2, G6PC3, GABARAPL1, GALK1, GAMT, GAPVD1, GARNL3, GARRE1, GAS1, GAS2L1, GATAD1, GATAD2A, GATC, GCA, GCC2, GCFC2, GDE1, GDF11, GDI1, GDPD1, GET3, GFPT1, GGA1, GGCX, GIPC1, GKAP1, GLI2, GLIPR2, GLOD4, GLTP, GLYR1, GMFB, GMPR2, GNG2, GNL3L, GNPTG, GOLGA2, GOLGA7, GOLPH3, GORASP2, GOSR2, GPALPP1, GPATCH11, GPATCH2, GPATCH4, GPBP1L1, GPR107, GPS2, GPT2, GRHPR, GRIK5, GRINA, GRIPAP1, GSPT2, GSTK1, GSTO1, GSTZ1, GTF2A1, GTF2F1, GTF2H3, GTF3C1, GTPBP4, H1-0, H2AJ, HAGH, HAP1, HAX1, HBP1, HDAC1, HDGFL2, HDHD2, HDLBP, HEBP1, HEBP2, HERPUD2, HINT2, HIPK1, HK1, HLCS, HM13, HMGN4, HMOX2, HNMT, HNRNPLL, HNRNPUL1, HOOK3, HRAS, HSCB, HSD17B12, HSD17B4, HSDL2, HSPA4, HUWE1, HYI, IARS2, IDE, IDH3B, IDH3G, IDNK, IDO1, IER3IP1, IFI27L1, IFT20, IFT22, IFT38, IFT74, IFT81, IFT88, IGBP1, IK, IKBIP, ILK, ILRUN, IMMT, IMP3, IMP4, IMPA1, IMPDH2, ING4, INO80, INPP4A, INSR, INTS10, IPO7, IQCK, IRAK1BP1, IRF2BPL, IST1, ITGB4, ITSN2, IVD, IWS1, JMJD8, JMY, KARS1, KAT7, KATNIP, KCMF1, KCNG1, KCTD13, KCTD20, KDM2B, KDM3B, KDM5A, KDSR, KGD4, KHDC4, KHSRP, KIAA0319L, KIAA1143, KIAA1191, KIAA1549, KIF1A, KIF21A, KIF3A, KIF3B, KIF5A, KIFBP, KLHDC2, KLHL22, KLHL28, KLHL42, KMT2A, KRABD5, KRAS, KRCC1, KRIT1, KRR1, KXD1, LAGE3, LAMTOR4, LARP4B, LARP7, LARS1, LAS1L, LASP1, LDAH, LEMD1, LEO1, LETMD1, LIG3, LIMD1, LIMK1, LIPG, LIX1L, LLPH, LMBR1, LMO2, LNPEP, LONP1, LONRF1, LPIN2, LRP10, LRRC23, LRRC59, LRRC8C, LRRCC1, LRRFIP1, LRSAM1, LTA4H, LTBP3, LTN1, LUC7L, LYPLA1, LYPLAL1, LYRM2, LYRM4, LZIC, M6PR, MACIR, MACROD1, MAF1, MAGED2, MAGEF1, MAGOHB, MALSU1, MANBAL, MAP2K2, MAP3K12, MAP3K8, MAP6, MAP7D1, MAPK14, MAPK1IP1L, MAPK6, MAPK8IP1, MARCKS, MARK4, MAT2B, MAVS, MAX, MBD3, MBIP, MBOAT7, MBTD1, MBTPS1, MCFD2, MCM3AP, MCRIP1, MCTS1, MCUR1, MDGA1, MDP1, ME2, MEA1, MECP2, MED1, MED14, MED19, MED21, MED28, MED29, MED31, MED4, MEGF10, MEGF8, METAP2, METTL15, METTL16, METTL21A, METTL23, METTL26, METTL5, MFAP1, MFF, MIA2, MIA3, MIER1, MIGA1, MITD1, MKNK2, MKRN1, MLEC, MMP24OS, MMUT, MNAT1, MOAP1, MOCS2, MON2, MORN2, MOSMO, MOSPD2, MPC2, MPHOSPH10, MPHOSPH8, MPV17, MPZL1, MRM2, MRNIP, MRPL1, MRPL12, MRPL14, MRPL15, MRPL19, MRPL2, MRPL24, MRPL28, MRPL35, MRPL36, MRPL38, MRPL4, MRPL45, MRPL54, MRPL9, MRPS11, MRPS12, MRPS14, MRPS15, MRPS16, MRPS18B, MRPS18C, MRPS21, MRPS23, MRPS24, MRPS30, MRPS31, MRPS33, MRPS34, MRPS5, MRPS7, MRPS9, MRTO4, MSANTD4, MSL1, MSRB2, MSRB3, MT3, MTA3, MTERF4, MTHFD1, MTIF3, MTOR, MTPN, MTRES1, MTRF1L, MTRFR, MTX1, MTX2, MUS81, MVB12A, MXD1, MXRA7, MYCBP, MYG1, MYO10, MYO5A, MYO5B, MYO5C, MZT2A, MZT2B, N4BP1, NAA10, NABP2, NADK2, NANS, NAP1L4, NAPA, NAPEPLD, NAPG, NARF, NAT14, NAXE, NBAS, NBEAL1, NBR1, NCOA4, NCOA6, NDN, NDRG3, NDUFA10, NDUFA2, NDUFA5, NDUFA8, NDUFA9, NDUFAF2, NDUFB10, NDUFB7, NDUFS4, NDUFS7, NDUFS8, NDUFV1, NECAP2, NELFCD, NELFE, NEMF, NFATC2IP, NFIC, NGDN, NHP2, NINJ1, NKAP, NKAPD1, NMT1, NMT2, NOB1, NOL3, NOLC1, NOP53, NOPCHAP1, NOSIP, NOTCH1, NOTCH3, NPC1, NPLOC4, NPRL3, NQO2, NR4A1, NRARP, NRBF2, NRBP1, NRDE2, NRXN2, NSA2, NSD1, NSFL1C, NSL1, NSMCE3, NSMF, NSUN6, NT5C, NT5C3B, NTHL1, NTMT1, NTPCR, NUAK2, NUB1, NUBP2, NUCB1, NUCB2, NUDCD3, NUDT2, NUDT3, NUDT5, NUDT7, NUMA1, NUP214, NUP50, NUP88, NUP93, OAF, OARD1, OBSL1, ODR4, OGDH, OLFM2, OOEP, ORAI2, ORAI3, ORC3, OTUB1, OTUD7B, OTX1, OXA1L, OXCT1, OXLD1, P3H4, PAAF1, PAF1, PAFAH1B2, PAGR1, PAK1, PAM16, PAN3, PARN, PAWR, PAXIP1, PBDC1, PCBD1, PCDHGA10, PCMTD2, PCYOX1, PDAP1, PDCD11, PDCD2, PDCD4, PDCD7, PDE6D, PDSS2, PDZD11, PET100, PEX10, PEX2, PEX6, PFDN6, PFKL, PFKM, PGD, PGGT1B, PGLS, PGM1, PGP, PHAX, PHC1, PHF12, PHF20, PHF23, PHF3, PHGDH, PHKB, PHYH, PIBF1, PIGC, PIGF, PIGL, PIK3C2A, PIK3C3, PIK3R2, PIKFYVE, PIN4, PINK1, PIR, PITPNA, PITPNB, PJA1, PKIG, PLA2G6, PLCG1, PLD3, PLEC, PLEKHA1, PLEKHA3, PLEKHA8, PLEKHJ1, PLGRKT, PLIN2, PLP2, PLPP5, PMF1, PMM2, PMPCA, PMPCB, PNMA2, PNN, PNO1, PNPT1, POGK, POLD4, POLE3, POLR1C, POLR1D, POLR1H, POLR2C, POLR2E, POLR2I, POLR2J3, POLR3A, POLR3GL, POM121, POP4, POR, PPA1, PPIE, PPIL4, PPIP5K2, PPM1A, PPP1CA, PPP1R11, PPP1R21, PPP1R35, PPP1R3C, PPP1R9A, PPP2CA, PPP2R1A, PPP2R2D, PPP2R3C, PPP6C, PPP6R2, PQBP1, PRAF2, PRDX5, PREPL, PREX1, PRKAA2, PRKACA, PRKAG1, PRKCSH, PRKD3, PRKRA, PRKRIP1, PRMT3, PRP4K, PRPF3, PRPF31, PRPF38A, PRPF38B, PRPF40A, PRPF6, PRPF8, PRR13, PRR14L, PRR5L, PSEN1, PSENEN, PSMA1, PSMB7, PSMC1, PSMC3, PSMD10, PSMD14, PSMD9, PSME1, PSME2, PSME3IP1, PSMF1, PSMG2, PSMG4, PSPC1, PTBP1, PTCD1, PTCD3, PTK7, PTOV1, PTPMT1, PTPN12, PTPN14, PTRH2, PTRHD1, PUDP, PURA, PURB, PWP1, PWWP2A, PWWP3A, PYGL, PYURF, QPRT, RAB11FIP2, RAB1B, RAB22A, RAB27B, RAB29, RAB4B, RAB8A, RAB8B, RABEPK, RABGAP1, RABIF, RAD23B, RAD50, RAD9A, RAI14, RALA, RARS1, RARS2, RBCK1, RBIS, RBL2, RBM17, RBM22, RBM27, RBM28, RBM33, RBM41, RBM42, RBM48, RBM7, RBMS2, RBMX2, RC3H2, RCOR3, RDH10, RDH14, RECQL, REEP2, REST, RETREG2, REXO4, RFK, RFX2, RFXANK, RGS20, RGS3, RHBDD2, RHBDD3, RHBDL2, RHBDL3, RHOBTB1, RHOT1, RIDA, RIMOC1, RING1, RIOK3, RIPK1, RLIM, RMND1, RMND5B, RMP24, RNASEH2C, RNF10, RNF145, RNF146, RNF149, RNF170, RNF180, RNF181, RNF187, RNF213, RNF214, RNF216, RNF8, RNMT, RNPS1, RPAP3, RPF1, RPL7L1, RPLP1, RPP21, RPP38, RPS27A, RRAGA, RRAS, RRP1B, RSPRY1, RSRP1, RTCA, RTCB, RTF2, RUFY1, RUFY2, RXYLT1, SAFB2, SALL1, SALL2, SAMD4B, SAMM50, SAR1A, SASH1, SCAF11, SCAND1, SCNM1, SCRN1, SCRN3, SDF2, SDF4, SDHA, SDHAF2, SDHD, SECISBP2L, SELENON, SELENOP, SEPHS2, SEPTIN3, SEPTIN6, SEPTIN9, SERINC3, SETD3, SETDB1, SETX, SEZ6, SF3A1, SF3B1, SF3B4, SFSWAP, SFXN1, SGCE, SGMS1, SGSM2, SGTB, SH3BGRL, SH3GL1, SH3YL1, SHLD2, SHOC2, SIK3, SIKE1, SIMC1, SIN3B, SKI, SKIC3, SLC12A2, SLC13A3, SLC16A2, SLC22A15, SLC22A17, SLC24A3, SLC25A11, SLC25A29, SLC27A5, SLC35A3, SLC39A1, SLC39A10, SLC39A7, SLC44A2, SLC44A3, SLK, SLU7, SLX9, SMARCA2, SMARCAL1, SMARCC2, SMARCD3, SMARCE1, SMG1, SMG6, SMIM10L1, SMIM12, SMIM15, SMIM26, SMIM30, SMNDC1, SMPD4, SMU1, SNAP23, SNAPC5, SNAPIN, SNIP1, SNN, SNRNP200, SNRNP27, SNRNP70, SNW1, SNX13, SNX14, SNX17, SNX2, SNX27, SNX29, SNX32, SNX5, SOCS4, SOCS7, SORBS3, SOWAHC, SPACA9, SPAG7, SPART, SPATA7, SPECC1L, SPG11, SPG7, SPOP, SPRED1, SPRYD7, SPSB3, SRA1, SREK1, SRGAP2C, SRP19, SRSF5, SRSF6, SS18, ST13, ST7, ST7L, STAG2, STAMBP, STARD3NL, STK33, STMN3, STRADB, STRN, STUB1, STX10, STX16, STX17, STX2, STX4, STX5, STX8, STXBP1, STXBP3, SUCLA2, SUDS3, SUGT1, SUMF2, SUPT4H1, SUPT5H, SUPT6H, SURF1, SURF2, SURF6, SWI5, SYNRG, SYPL1, SYT14, SZRD1, TAF1, TAF11, TAF13, TANK, TAOK3, TAPBP, TARBP1, TARDBP, TARS1, TARS3, TASOR2, TATDN1, TBC1D20, TBC1D22A, TBC1D32, TBC1D9B, TC2N, TCEA2, TCEAL3, TCEAL8, TCEAL9, TCHP, TCIM, TCTN1, TCTN3, TDG, TECPR2, TERF1, TFAM, TFCP2, TGOLN2, TGS1, THAP12, THAP5, THRA, THUMPD1, TIGAR, TIMCC, TIMM10, TIMM17A, TIMM17B, TIMM44, TIMM8B, TIMM9, TINF2, TLN1, TLN2, TM2D2, TM2D3, TM7SF3, TM9SF2, TM9SF4, TMBIM6, TMED2, TMED3, TMED4, TMED7, TMEM106B, TMEM107, TMEM126B, TMEM141, TMEM14A, TMEM161B, TMEM163, TMEM170A, TMEM18, TMEM184B, TMEM203, TMEM205, TMEM208, TMEM223, TMEM245, TMEM255A, TMEM259, TMEM263, TMEM35B, TMEM59, TMEM60, TMEM65, TMEM98, TMTC4, TMX2, TNFAIP1, TNPO2, TNRC6B, TOB1, TOGARAM1, TOM1L1, TOMM40, TOPORS, TOX4, TP53I13, TP53RK, TPD52L2, TPGS1, TPP2, TPRKB, TRAF7, TRAM1, TRAPPC10, TRAPPC12, TRAPPC13, TRAPPC2L, TRAPPC5, TRAPPC6A, TRAPPC9, TRDMT1, TRIB1, TRIM16, TRIM23, TRIM24, TRIM4, TRIM56, TRIOBP, TRIP12, TRMT10B, TRNAU1AP, TRNP1, TRPT1, TRRAP, TSEN15, TSEN34, TSFM, TSG101, TSLIG2, TSLIG3A, TSLIG3B, TSNAX, TSPAN14, TSPAN31, TSPAN4, TSPAN6, TSPYL1, TSPYL4, TSR1, TSR2, TSR3, TSTD2, TTC1, TTC39C, TTC8, TTF1, TTYH3, TUBGCP2, TUG1, TULP3, TUSC3, TUT7, TVP23C, TXLNA, TXN2, TXNDC9, TXNL1, TYW1, TZMP1, UBA1, UBAC1, UBAP2L, UBE2F, UBE2G1, UBE2J1, UBE2J2, UBE2L6, UBE2Q2, UBE2V1, UBE2W, UBE2Z, UBE4A, UBLCP1, UBN2, UBQLN1, UBR2, UBXN1, UBXN2B, UCHL5, UCKL1, UFD1, UFL1, UHRF2, UIMC1, ULK2, UNK, UPF2, UPF3B, UQCC3, UQCC6, UQCRB, UQCRC2, URGCP, UROD, UROS, USE1, USF2, USP11, USP14, USP16, USP22, USP45, USP46, USP47, USP48, USP5, USP8, USP9X, UTP11, UTP18, UTP23, UTP6, UXT, VAMP3, VANGL2, VAPB, VAT1, VCF1, VEZF1, VPS26A, VPS28, VPS35, VPS45, VPS4A, VPS4B, VPS54, VTA1, VTI1B, VWA3B, WAPL, WARS2, WASF2, WASF3, WASHC2C, WASHC3, WBP1, WBP11, WBP2, WDFY1, WDR11, WDR12, WDR13, WDR35, WDR45, WDR45B, WDR48, WDR54, WDR70, WDR82, WHR1, WIPI2, WSCD1, WWP2, XIAP, XPA, XPO4, XPOT, XRCC1, XRN2, XRRA1, XYLT1, YAF2, YARS2, YIPF3, YIPF4, YIPF5, YIPF6, YKT6, YPEL3, YTHDC1, YWHAH, ZBTB1, ZBTB4, ZBTB7A, ZC2HC1A, ZC3H13, ZC3H14, ZC3H6, ZC3H7A, ZC3H7B, ZC3H8, ZCCHC10, ZCCHC17, ZCCHC9, ZCRB1, ZDBF2, ZDHHC2, ZER1, ZFC3H1, ZFHX3, ZFP90, ZFP91, ZFPM1, ZFTRAF1, ZFYVE9, ZHX3, ZKSCAN1, ZMAT1, ZMAT2, ZMAT5, ZMPSTE24, ZMYM2, ZMYM5, ZNF146, ZNF155, ZNF160, ZNF195, ZNF207, ZNF226, ZNF235, ZNF302, ZNF32, ZNF322, ZNF37A, ZNF397, ZNF429, ZNF451, ZNF462, ZNF483, ZNF490, ZNF511, ZNF544, ZNF580, ZNF586, ZNF593, ZNF626, ZNF638, ZNF644, ZNF770, ZNF771, ZNF780B, ZNF791, ZNF814, ZNHIT3, ZNHIT6, ZSCAN1, ZSCAN18, ZSWIM7, ZSWIM8, ZZEF1
